Paper: PMC13710474
Gene lists read by software from the paper's tables and supplementary files (Rummagene). Names were converted to human gene symbols, whatever the organism studied; row order is not kept.

Column: 262_2026_4492_MOESM1_ESM.pdf-4-Gene_Name
Genes (9): ACTB, CTLA4, FLT3LG, HAVCR2, IL10, IL15, IL2, IL7, TIGIT
